Paper: PMC3202801
Source: Rummagene, which extracts columns of genes from supplementary tables. Genes are given as human symbols even where the study used another organism, and not in the table's order.

Column: msb201162-s1.xls-primer_sequences-Gene_Symbol
Caption: Supplementary File 1Excel File
Genes (41): NR4A1, BTG2, GAPDH, PLEK, UAP1, SH3BGRL2, MYC, PLAT, PTPRE, TUFT1, DUSP1, ARG2, RARB, THBS1, NLRP3, STAT5A, VCL, TBP, AREG, LAMC2, SPRED2, SERPINB9, CXCL1, HBEGF, NANOG, TGFA, HOXA1, MAP3K1, IRF4, PALS1, ITGAV, PTGS2, SHB, FHL2, NFKBIA, IL1R2, SORBS1, CD55, GADD45A, PLAUR, LAMB3
